Source: Rummagene, which extracts columns of genes from supplementary tables. Genes are given as human symbols even where the study used another organism, and not in the table's order.

Genes (9): CACNA1G CUL1 GRIN2A HERC1 RB1CC1 SETD1A SP4 TRIO XPO7
Column: 41588_2023_Article_1305.nxml--Gene
Caption: PTVs in cases relative to controls. In the PGC3SEQ data alone, none of the **1**  Attempted replication of the nine significant SCHEMA genes in PGC3SEQNumber of PTV alleles in casesSETD1ACUL1XPO7TRIOCACNA1GSP4GRIN2AHERC1RB1CC1Total

Genes (161): ACHE ADCY5 ADGRB2 ADRA2B AGAP2 AKAP11 ANKRD12 AP3D1 AP4B1 ARFGEF3 ARSA ATG9A ATP1A1 ATP2B2 ATP6V0A1 BMPR2 BOD1L1 BSCL2 BSN CACNA1B CACNA1D CACNA1E CACNA1G CAMTA2 CANT1 CCDC40 CCDC7 CGREF1 CHD3 CHD5 CHERP CILK1 CLEC14A CLNK CPAMD8 CRAMP1 CSDE1 CUL1 DCAF5 DCLK1 DDB1 DHH DNAJB11 DOP1A DROSHA ECI2 EHMT2 EIF4E1B ELOVL3 EML3 EVA1B FADS1 FNDC7 FURIN FYN GJB7 GNAI2 GRIN1 GRIN2A GRIN2B GRM1 GTPBP1 HEATR5A HERC1 HS6ST1 HYAL4 ILDR2 KAT8 KCNAB3 KCNH7 KCNQ4 KDM4B KDM6B KIAA0586 KIF1B KIF3C KLHDC10 LHX1 LHX3 LINGO1 LNX1 MAEA MAGI2 MAP1A MAPK4 MCHR2 MEN1 MEX3B MGAM MTOR NAAA NAT9 NEBL NIPSNAP2 NLGN2 NPC1 NRXN1 OLFML3 PACRGL PARP1 PATZ1 PAX5 PCLO PCNX3 PCSK6 PHIP PHRF1 PLSCR5 POFUT4 POLD4 PPFIA4 PPOX PPP2R1A PPRC1 PRODH2 PRSS12 PSMA3 RAD51D RB1CC1 RBM14-RBM4 RBM15 RBM4 RNH1 RXRB SEC16A SEMA4B SETD1A SLC22A11 SLC23A3 SLC39A10 SP4 SPNS3 SREK1 SRI SRP68 SRRM2 STAG1 SV2A SYT14 TAOK2 TGOLN2 TMC8 TMEM147 TMEM208 TPI1 TRAPPC10 TRIO TRPM4 TTLL5 TUBB UBQLN1 UPF3A VAV1 WNT8B XPO7 ZDHHC8 ZFC3H1 ZMYM2 ZNF136 ZNF512B ZNFX1
Column: 41588_2023_1305_MOESM4_ESM.xlsx-Supplementary_Table_3-Supplementary_Table_3_Targeted_panel_construction; 41588_2023_1305_MOESM4_ESM.xlsx-Supplementary_Table_7-Supplementary_Table_7_Gene-level_PTV_summary_results_in_PGC3SEQ_SCHEMA_ASD_and_the_meta-analysis; 41588_2023_1305_MOESM4_ESM.xlsx-Supplementary_Table_9-Supplementary_Table_9_Gene-level_synonymous_variants_summary_results_in_PGC3SEQ_SCHEMA_and_the_meta-analysis
Caption: sufficient power to discover novel risk genes, we designed a custom sequencing panel of **1**  Supplementary Tables 1–9

Genes (158): ACHE ADCY5 ADGRB2 AGAP2 AKAP11 ANKRD12 AP3D1 AP4B1 ARFGEF3 ARSA ATG9A ATP1A1 ATP2B2 ATP6V0A1 BMPR2 BOD1L1 BSCL2 BSN CACNA1B CACNA1D CACNA1E CACNA1G CAMTA2 CANT1 CCDC40 CGREF1 CHD3 CHD5 CHERP CILK1 CLEC14A CLNK CPAMD8 CRAMP1 CSDE1 CUL1 DCAF5 DCLK1 DDB1 DHH DNAJB11 DOP1A DROSHA ECI2 EHMT2 EIF4E1B ELOVL3 EML3 EVA1B FADS1 FNDC7 FURIN FYN GJB7 GNAI2 GRIN1 GRIN2A GRIN2B GRM1 GTPBP1 HEATR5A HERC1 HS6ST1 HYAL4 ILDR2 KAT8 KCNAB3 KCNH7 KCNQ4 KDM4B KDM6B KIAA0586 KIF1B KIF3C KLHDC10 LHX3 LINGO1 LNX1 MAEA MAGI2 MAP1A MAPK4 MCHR2 MEN1 MEX3B MGAM MTOR NAAA NAT9 NEBL NIPSNAP2 NLGN2 NPC1 NRXN1 OLFML3 PACRGL PARP1 PATZ1 PAX5 PCLO PCNX3 PCSK6 PHIP PHRF1 PLSCR5 POFUT4 POLD4 PPFIA4 PPOX PPP2R1A PPRC1 PRODH2 PRSS12 PSMA3 RAD51D RB1CC1 RBM14-RBM4 RBM15 RBM4 RNH1 RXRB SEC16A SEMA4B SETD1A SLC22A11 SLC23A3 SLC39A10 SP4 SPNS3 SREK1 SRI SRP68 SRRM2 STAG1 SV2A SYT14 TAOK2 TGOLN2 TMC8 TMEM147 TMEM208 TPI1 TRAPPC10 TRIO TRPM4 TTLL5 TUBB UBQLN1 UPF3A VAV1 WNT8B XPO7 ZDHHC8 ZFC3H1 ZMYM2 ZNF136 ZNF512B ZNFX1
Column: 41588_2023_1305_MOESM4_ESM.xlsx-Supplementary_Table_3-Unnamed_1; 41588_2023_1305_MOESM4_ESM.xlsx-Supplementary_Table_7-Unnamed_1
Caption: sufficient power to discover novel risk genes, we designed a custom sequencing panel of **1**  Supplementary Tables 1–9

Paper: PMC10011128
